Source: Rummagene, which extracts columns of genes from supplementary tables. Genes are given as human symbols even where the study used another organism, and not in the table's order.

Genes (109): ABCB1 ABL1 ADAM17 ADAMTS4 ADAMTS5 ADORA1 ADORA2A ADORA2B ADRA1A ADRA1B AGTR1 ALKBH3 ALOX12 ALOX5 APH1A APH1B AR AURKA AURKB BDKRB1 BRAF CAPN1 CAPN2 CASP8 CCNA1 CCNA2 CCND1 CCNE1 CCNE2 CDK2 CDK4 CDK5 CDK5R1 CNR1 CPT1A CTSB CTSS CXCR1 CXCR2 DUSP3 EGFR EP300 FARS2 FBP1 FGFR1 FGFR3 FLT3 FLT4 FNTA FNTB HMOX1 IGF1R IL6ST IMPDH2 INSR ITK JAK2 JAK3 KCNA3 KCNH2 KDR LCK MAP3K9 MAPK1 MAPK10 MAPK14 MAPK8 MCL1 MET MMP1 MMP13 MMP2 MMP3 MMP7 MMP8 MMP9 MTOR MUSK MYLK NAMPT NCSTN NR3C1 NR3C2 NR4A1 NTRK1 P2RX3 PGR PHKG2 PIK3CA PRCP PREP PSEN1 PSEN2 PSENEN PTK2 PTK2B PYGL RET SCN9A SLC6A2 SLC6A3 SLC6A4 SRC STAT5B SYK TBXAS1 TERT TLR9 YES1
Column: DataSheet1.docx-0-Common_name
Caption: Click here for additional data file

Genes (51): ABCB1 ABL1 ADAM17 AR AURKA AURKB BRAF CASP8 CCNA2 CCND1 CCNE1 CDK2 CDK4 CTSB EGFR EP300 FGFR1 FGFR3 FLT4 HMOX1 IGF1R INSR JAK2 KDR MAPK1 MAPK10 MAPK14 MAPK8 MCL1 MET MMP1 MMP13 MMP2 MMP3 MMP7 MMP9 MTOR MYLK NAMPT NR3C1 NTRK1 PGR PIK3CA PSEN2 PTK2 PTK2B RET SRC STAT5B SYK TERT
Column: DataSheet1.docx-1-Common_name
Caption: Click here for additional data file

Genes (50): ABCB1 ABL1 ADAM17 AR AURKA AURKB BRAF CASP8 CCNA2 CCND1 CCNE1 CDK2 CDK4 CTSB EGFR EP300 FGFR1 FGFR3 FLT4 HMOX1 IGF1R INSR JAK2 KDR MAPK1 MAPK10 MAPK14 MAPK8 MCL1 MET MMP1 MMP13 MMP2 MMP3 MMP7 MMP9 MTOR MYLK NR3C1 NTRK1 PGR PIK3CA PSEN2 PTK2 PTK2B RET SRC STAT5B SYK TERT
Column: DataSheet1.docx-2-Targets
Caption: Click here for additional data file

Genes (10): CCND1 EGFR MAPK1 MAPK14 MAPK8 MMP2 MMP9 MTOR PIK3CA SRC
Column: fmolb-10-1293763.nxml--Target
Caption: has good interactions with the seven central targets. All the results are shown in **Table 4**  4a-target molecular docking binding energyEGFRMAPK8PIK3CAMTORMAPK14MAPK1CCND1SRCMMP2MMP9

Paper: PMC10620963
